Paper: PMC12378236 (part 6 of 16)
Source: Rummagene, which extracts columns of genes from supplementary tables. Genes are given as human symbols even where the study used another organism, and not in the table's order.

Column: 41467_2025_62523_MOESM11_ESM.xlsx-Fig_5a-g-Unnamed_48
Genes (561): ABCC8, ABI2, ABRAXAS1, ACKR3, ACTG1, ADAMTS10, ADAMTS6, ADAMTS9, ADGRG2, AFF3, AKAP12, AKR1C1, ALDH1A3, ALKBH7, ANKRD50, ANXA6, AP1M1, AP1S2, APBB1, APEX1, APLNR, APPL2, ARGLU1, ARHGAP28, ARMCX6, ASAH1, ASAP3, ASGR1, ATP1A2, ATP1B1, ATP2B1, ATP5MC2, AUTS2, B4GAT1, BASP1, BCHE, BEX2, BEX4, BIN1, BMERB1, BMP4, BMP5, BOC, BRK1, BST2, C11orf96, C12orf57, C12orf76, C1QTNF4, C1orf54, C20orf96, C8orf88, CA14, CACNB3, CADM1, CADPS2, CALM3, CAMLG, CAPRIN1, CASD1, CBLB, CCDC74B, CCDC88A, CCNI, CD200, CD248, CD276, CD99L2, CDH11, CDH15, CDH7, CDK14, CEP170, CHGB, CHRDL1, CIRBP, CITED1, CLIC1, CLIP3, CLMP, CMTM3, CNIH1, CNKSR2, CNTN5, COL23A1, COL25A1, COL26A1, COL3A1, COL9A2, COMMD6, COTL1, CPXM1, CRABP1, CREB5, CRIP2, CROCC, CRTAP, CRYZL1, CSRNP3, CTDSP2, CTNNA2, CTNNB1, CTSC, CUTA, CYB5R3, DAAM1, DAB2, DACH1, DACT1, DACT3, DBN1, DCHS1, DDAH2, DDIT4, DEAF1, DIPK1B, DIPK1C, DKK1, DNAJC18, DUSP6, EBF1, EBF2, ECRG4, EDN3, EDNRA, EEF1A2, EEF2, EFNB1, EGFLAM, EID1, EIF1B, EIF2S3, EIF3E, EIF3F, EIF3L, EIF4A2, ELK3, ELOVL5, EMC10, EML4, EMP3, ENC1, EPHA4, EPHB3, ERGIC1, ERGIC3, ERP29, ESD, ETS1, ETV1, ETV4, ETV5, EVA1B, EVL, EYA1, EYA4, FABP3, FAM110B, FAM43A, FARP1, FAT1, FBLN1, FBN2, FHL3, FKBP10, FKBP7, FLRT3, FNDC3A, FOXC1, FOXC2, FOXF2, FOXG1, FOXP1, FOXP4, FRMD4A, FRZB, FSCN1, FXR1, FXYD1, FXYD6, FYN, FZD2, FZD4, FZD7, GAS1, GAS2, GDI2, GFRA1, GLMP, GNAI2, GNAS, GOLIM4, GPC2, GPSM3, GPX7, GRAMD1A, GSTA4, GSTM2, GSTM3, GYPC, H1-0, H1-10, H2AC25, H4C3, HAPLN1, HAPLN3, HAS2, HEPH, HEY1, HGF, HHIP, HIC2, HIF3A, HMCN1, HMGA2, HMGCLL1, HNRNPA0, HNRNPA1, HNRNPDL, HOMER3, HOXA2, HOXA3, HOXB2, HOXB3, HOXB4, HSDL1, HSP90AB1, HUNK, ID1, ID2, ID3, IFI44L, IFI6, IFITM1, IFTAP, IGFBP4, IGFBP5, IGLON5, IL1RAPL1, ING4, IQGAP2, IRF2BPL, IRX3, ISYNA1, ITGA4, ITGA9, ITIH5, ITM2C, ITPR1, ITPRID2, JMJD1C, KAT6B, KCNMA1, KCNMB4, KCTD12, KDELR1, KHDRBS1, KMT2E, LAMA4, LANCL1, LDB1, LDHB, LEF1, LETMD1, LHFPL2, LIMCH1, LIMD2, LIX1L, LMO2, LRCH2, LSAMP, LTA4H, LTBP4, LUC7L3, LUM, LY6H, LYPD1, MACROH2A2, MAGED2, MAGEF1, MAN2A1, MAP2, MARCKSL1, MDFI, MED28, MEIS1, MEIS2, MEIS3, METAP2, MEX3A, MEX3B, MFAP2, MFAP4, MLF1, MLLT11, MMP2, MMP23B, MN1, MRC2, MSN, MSX1, MTCH1, MXRA5, MXRA8, MYEF2, MYL6B, MZT2B, NAALAD2, NAP1L1, NAP1L3, NAT14, NCAM2, NDN, NDNF, NEFL, NEFM, NELL2, NGFR, NICOL1, NIPSNAP1, NKAIN3, NKD1, NKTR, NME4, NONO, NOSIP, NOVA1, NPDC1, NPM1, NR2F1, NR2F2, NREP, NRP2, NT5C3B, NT5DC2, NTF3, NTM, NUDT3, OAF, OBSL1, OGFRL1, OLFM3, OPCML, OSTC, OTOS, OXA1L, P3H1, P3H4, PAFAH1B3, PALM, PARD3, PARM1, PCBP2, PCBP4, PCDH17, PCDH18, PCDH9, PCDHGB6, PCGF2, PCM1, PCNX4, PCOLCE, PCSK1N, PCSK5, PDGFC, PDZRN4, PEG10, PFKM, PGLS, PGRMC1, PHB2, PHC2, PHF6, PHLDA1, PKIG, PLAGL1, PLAT, PLCB4, PLCG1, PLEKHO1, PLOD1, PLPPR3, PNISR, PPP1R14C, PRAF2, PRR3, PRRT2, PRRX2, PTCH1, PTMS, PTOV1, PTP4A3, PTPRG, PTTG1IP, PXDN, QPRT, RAB11B, RAB5B, RAMP2, RARRES2, RBBP4, RBFOX2, RBMX, RBP1, RCBTB2, RDH10, REV3L, RGS3, RHOU, RNF130, ROBO2, ROR1, RPS26, RRP15, RTL8C, SACS, SARAF, SAT2, SCD5, SCG5, SCHIP1, SCN3B, SCN9A, SCPEP1, SCUBE1, SDC3, SELENBP1, SELENOM, SEMA6A, SEPTIN11, SEPTIN2, SEPTIN6, SEPTIN9, SERINC1, SERPINE2, SERPING1, SESTD1, SH3BGRL, SHC2, SHF, SHOX2, SIX1, SIX2, SLC12A7, SLC22A17, SLC25A6, SLC29A1, SLC8A1, SLF1, SLIT1, SLIT2, SMARCD3, SNCA, SOBP, SOX12, SOX4, SOX9, SPARCL1, SPATC1L, SPOCK1, SPOCK3, SPRY1, SPRY2, SRI, SSBP2, SSBP3, SSBP4, SSR2, ST6GAL2, ST6GALNAC4, STMN1, STRA6, SULT1C4, SUMO2, SUPT4H1, SVBP, SYNC, SYT1, SYT4, TAC1, TADA3, TBC1D4, TBX1, TCEAL7, TCF12, TCF21, TCF4, TEAD2, TENM3, TFPI, TGFB2, TGFBR2, THRA, TIA1, TIMP1, TIMP2, TIMP3, TKT, TLE1, TLE2, TMEFF1, TMEM101, TMEM132A, TMEM9, TMEM98, TMSB10, TNFRSF19, TNMD, TOX3, TPM4, TPST1, TRIB2, TRIL, TRO, TSC22D3, TSHZ2, TSHZ3, TSPAN18, TSPAN3, TTC28, TUBA1A, TUBB, TUBB2B, TUBB4A, TWIST1, TXNL1, UBE2E3, UBE2L6, UBXN1, UNC119, UNC5B, UNC5C, UNC5D, USH1C, USP22, VASH1, VCAN, VIM, VPS28, WASF1, WASF3, WBP1, WDR54, WLS, WNT11, WWTR1, XPNPEP1, XRCC1, XXYLT1, ZC2HC1A, ZCCHC24, ZEB1, ZEB2, ZMIZ1, ZNF423, ZNF428, ZNF503, ZNF521, ZNF703, ZNF711, ZNF827

Column: 41467_2025_62523_MOESM11_ESM.xlsx-Fig_5a-g-Unnamed_51
Genes (834): A1BG, A2M, ABCB6, ABI3BP, ACTA2, ACTG2, ACTN1, ADAM12, ADAM33, ADAMTS1, ADGRA2, ADISSP, AEBP1, AFF2, AFF3, AGT, AHR, AK1, ALDH1A2, ALDH1A3, ALDH1L2, ANGPTL2, ANKRD50, ANOS1, ANTXR1, ANXA5, ANXA6, AP3S1, APCDD1, APOD, AQP1, ARF4, ARHGAP24, ARHGAP28, ARHGEF25, ARID5B, ARMCX1, ARMCX2, ARMCX3, ASPN, ASS1, ATF5, ATL3, ATP1A2, ATP6V0E1, AXIN2, B2M, B3GNT9, BCL7C, BGN, BICC1, BIN1, BLOC1S1, BMERB1, BMP1, BMP2, BMP5, BNC2, BOC, BST2, C11orf24, C11orf96, C12orf57, C19orf38, C1QL1, C1QTNF2, C1QTNF3, C1QTNF5, C1QTNF7, C1R, C1S, C1orf122, C1orf54, C8orf88, CALD1, CALU, CAMK1, CAMK2D, CAMK4, CAMLG, CAPN6, CAVIN1, CBR1, CCDC80, CCDC85B, CCN1, CCPG1, CD248, CD302, CD44, CD63, CD81, CD99, CDC25B, CDC42EP1, CDC42EP2, CDC42EP5, CDH11, CDK2AP1, CEBPB, CERCAM, CFH, CHAC1, CHI3L1, CHPF, CKAP4, CLEC3B, CLIP3, CLMP, CLU, CMPK1, CMTM3, CNIH1, CNPY4, CNRIP1, CNTLN, COL11A1, COL12A1, COL14A1, COL15A1, COL16A1, COL1A1, COL1A2, COL21A1, COL23A1, COL2A1, COL3A1, COL4A1, COL5A1, COL5A2, COL5A3, COL6A1, COL6A2, COL6A3, COL8A1, COL9A1, COLEC12, COMMD6, COPA, COPG1, COPRS, COPZ2, COXFA4L2, CPE, CPED1, CPQ, CPXM1, CRABP1, CREB3L1, CRISPLD1, CRTAP, CRYM, CSPG4, CSRNP1, CSRP2, CTDNEP1, CTDSP2, CTHRC1, CTSB, CTSK, CYBRD1, CYTH3, DAAM2, DAB2, DACT3, DCHS1, DCN, DDIT3, DDR2, DIO3, DKK2, DKK3, DLC1, DLK1, DNM1, DOK5, DPT, DPYD, DPYSL2, DPYSL3, EBF1, EBF2, ECM1, ECRG4, EDIL3, EDNRA, EEF1A1, EEF1B2, EEF1D, EEF2, EFEMP2, EGFL6, EGR1, EGR2, EHD2, EID1, EIF1, EIF3F, EIF3L, EIF4EBP1, ELK3, ELN, EMILIN1, EMILIN3, EML4, EMP1, EMP2, EMP3, ENG, ENTPD1, EPHB3, EPS8, ETS1, EVA1B, F2R, FABP3, FAM110B, FAM114A1, FAM171B, FAM20A, FAM43A, FAP, FAT1, FAT4, FAU, FBLN1, FBLN2, FBLN5, FBN1, FBN2, FBXL7, FCGRT, FERMT2, FEZ1, FGFR1, FHL1, FHL2, FHL3, FIBIN, FILIP1L, FKBP10, FKBP7, FKBP9, FLNC, FLRT2, FMOD, FN1, FNDC1, FNDC3B, FOS, FOXC2, FOXD1, FOXF1, FOXF2, FOXS1, FRMD6, FRZB, FSTL1, FTH1, FTL, FXYD1, FXYD5, FZD1, GABARAP, GAS2, GAS7, GDF10, GDF15, GEM, GLIPR1, GLT8D2, GMDS, GNB4, GNG12, GNPTG, GOLGA2, GOLIM4, GOLM2, GPC3, GPM6B, GPNMB, GPX7, GPX8, GREM1, GREM2, GSN, GSTM3, GUCY1A1, GUCY1B1, GXYLT2, GYPC, H1-0, HAPLN1, HAS2, HDLBP, HERPUD1, HEY2, HEYL, HGF, HLA-A, HLA-B, HLA-E, HM13, HMCN1, HOXB4, HSP90B1, HSPA12B, HSPB7, HTRA1, IDS, IER3, IFI16, IFI6, IFITM1, IFITM2, IFITM3, IGF1, IGF2, IGFBP3, IGFBP4, IGFBP5, IGFBP7, IL11RA, IMPDH2, INHBA, INKA1, ISLR, ITGA1, ITGA11, ITGA5, ITGA8, ITGBL1, ITM2A, ITM2C, ITPRIPL2, JAM2, JAM3, JDP2, JOSD2, JPH4, JTB, JUNB, JUND, KANK2, KCNE4, KCNMA1, KCTD12, KDELR2, KDELR3, KLF10, KLF2, KRT10, LAMA2, LAMA4, LAMB2, LAMC1, LAMC3, LAMP5, LAPTM4A, LARP6, LASP1, LBH, LDB2, LEF1, LGALS1, LHFPL6, LITAF, LIX1L, LMNA, LOX, LOXL1, LOXL2, LPAR1, LRP1, LRP10, LRRC17, LRRN4CL, LSAMP, LTBP1, LTBP2, LTBP4, LUM, LURAP1L, LYPD1, MAFB, MAGED2, MAGEH1, MAP1A, MAP1B, MAP1LC3A, MAP3K20, MAP4, MAP7D3, MARVELD1, MATN2, MATN3, MDFI, MEIS1, MEIS3, MEOX2, MEST, MFAP2, MFAP4, MGAT1, MGLL, MGP, MKX, MME, MMP11, MMP14, MMP2, MMP23B, MORC4, MOXD1, MPG, MRC2, MRGPRF, MSC, MSMO1, MSN, MSRB3, MTHFD2, MXRA5, MXRA8, MYADM, MYDGF, MYL9, MYLK, MZT2B, NBL1, NDN, NDNF, NEFL, NEK6, NENF, NET1, NFATC4, NFIB, NFIC, NFIX, NGFR, NID1, NID2, NKD1, NKD2, NME2, NNMT, NOP53, NPAS2, NPDC1, NPR3, NPTX2, NPW, NQO1, NR2F1, NR4A1, NREP, NRK, NRP1, NRXN2, NT5E, NTAN1, NTM, NTRK2, NUCB1, NUCB2, NUMBL, NUPR1, NXPH4, OAF, OAT, OGN, OLFM2, OLFML1, OLFML2B, OLFML3, OMD, OS9, OSMR, OSR1, OSR2, OST4, OSTC, P3H1, P3H3, P3H4, P4HA1, P4HA2, P4HA3, P4HB, PAG1, PAK3, PALLD, PAPPA, PAPSS2, PARVA, PCDH18, PCOLCE, PDE3A, PDGFRA, PDGFRB, PDGFRL, PDIA5, PDLIM2, PDZRN3, PEA15, PFDN5, PHEX, PHLDA1, PHLDB1, PIP4P2, PIR, PLAC9, PLAGL1, PLAT, PLCB1, PLEKHA4, PLOD1, PLOD3, PLPP1, PLPP3, PLPP5, PLPPR2, PLPPR4, PLSCR4, PLXDC1, PLXDC2, PLXNC1, PLXND1, PMEPA1, PMM1, PMP22, PNRC1, POLD4, POSTN, PPIB, PPIC, PPM1M, PPP1R14A, PPP1R18, PRAF2, PRELP, PRICKLE1, PRKG1, PRR16, PRRX1, PRRX2, PRSS35, PSD, PTEN, PTGDS, PTGIS, PTH1R, PTK7, PTN, PTX3, PXDN, PYCR1, QSOX1, RAB13, RAB31, RAB32, RABAC1, RAI14, RAMP2, RARA, RARG, RARRES2, RASL12, RBM3, RCN1, RCN3, RDH10, RECK, RERG, RFTN2, RGCC, RGS10, RGS16, RGS3, RHOBTB1, RHOJ, RNASE4, RNF150, RNF175, RNF24, RPL10, RPL10A, RPL12, RPL13, RPL13A, RPL14, RPL15, RPL17, RPL18A, RPL19, RPL21, RPL23A, RPL26, RPL27A, RPL28, RPL30, RPL32, RPL34, RPL36A, RPL37, RPL37A, RPL39, RPL4, RPL9, RPLP0, RPLP1, RPLP2, RPS11, RPS12, RPS13, RPS16, RPS18, RPS19, RPS20, RPS21, RPS23, RPS25, RPS26, RPS27, RPS27A, RPS28, RPS29, RPS3, RPS3A, RPS4X, RPS5, RPS6, RPS8, RRAS, RRBP1, RSU1, RTL8C, RUNX1, RUNX1T1, S100A4, S100A6, SARAF, SBSPON, SCARA3, SCARF2, SCPEP1, SCRG1, SCUBE2, SDCBP, SEC11A, SEC13, SEC23A, SEC24D, SEC31A, SEC61B, SEC62, SELENBP1, SELENOM, SELENOP, SEMA5A, SEPTIN11, SEPTIN6, SEPTIN7, SERF2, SERP1, SERPINB6, SERPINE1, SERPINE2, SERPINF1, SERPING1, SERPINH1, SERTAD1, SERTAD4, SFRP1, SFRP2, SGCB, SGCD, SGCE, SH3BGRL, SH3BGRL3, SH3KBP1, SHC1, SHISA4, SHMT2, SIGMAR1, SIX2, SLC16A2, SLC1A5, SLC25A32, SLC25A6, SLC29A1, SLC39A13, SLC40A1, SLC66A3, SMIM29, SMIM3, SMOC2, SNAI2, SNCAIP, SNX3, SOCS1, SOCS3, SORBS1, SORBS3, SOSTDC1, SPARC, SPARCL1, SPATS2L, SPON1, SPON2, SPRED1, SPRY1, SPRY2, SRI, SRM, SRPX, SRPX2, SSC5D, SSPN, SSR1, SSR2, SSR3, SSR4, ST3GAL4, ST6GALNAC3, STAT3, STING1, STK3, STOM, STT3A, SULF2, SVEP1, SVIL, SYDE1, SYNPO, TACC1, TAGLN, TAMALIN, TBX18, TBX2, TCEA1, TCEA3, TCEAL3, TCEAL7, TCEAL9, TCF12, TCF21, TCF4, TENT5A, TFPI, TGFB1, TGFB1I1, TGFB3, TGFBI, TGFBR2, TGFBR3, THBS1, THBS2, THRA, TIMP1, TIMP2, TIMP3, TLL2, TLN1, TMED2, TMED3, TMEM100, TMEM119, TMEM158, TMEM204, TMEM214, TMEM243, TMEM263, TMEM35B, TMEM45A, TMSB10, TNC, TNFAIP6, TNFRSF1A, TNFSF12, TNS2, TOMM7, TOR1AIP1, TPM2, TPM4, TPST1, TPT1, TRAM1, TRAM2, TRIB3, TRIL, TRIM47, TRPS1, TSC22D3, TSHZ3, TSKU, TSPAN11, TSPAN4, TSPAN5, TSPO, TUBB2A, TUBB6, TWF2, TWIST1, TWIST2, TWSG1, TXNDC15, TXNDC5, TYRP1, UNC5B, VASN, VAT1, VCAM1, VCAN, VEGFB, VIM, VKORC1, VSTM4, WFDC1, WIPF1, WIPI1, WNT11, WNT5A, WWTR1, XBP1, YIF1A, ZCCHC24, ZEB1, ZEB2, ZFP36, ZFP36L1, ZNF385D, ZNF503

Column: 41467_2025_62523_MOESM11_ESM.xlsx-Fig_5a-g-Unnamed_54
Genes (637): A1BG, ABCC9, ABI3BP, ABLIM3, ABRAXAS1, ACTA1, ACTC1, ACTN2, ACVR2A, ADAMTS5, ADISSP, ADSL, AFAP1L1, AHCY, AHNAK2, AK1, AKR1B1, AKR1C1, AKR1C2, ALPK2, ANK2, ANKRD36C, ANKRD44, ANKRD50, ANP32B, ANTXR2, ANXA6, APEX1, APOBEC2, ARHGAP15, ARHGAP24, ARHGEF2, ARMCX1, ARMCX2, ARMCX6, ARPP21, ATF7, ATP2A1, ATP5MC2, BARX2, BCAT1, BIN1, BLCAP, BRD3, BST2, BTF3, C12orf57, C14orf132, C1QTNF2, C1QTNF3, C1orf105, C8orf88, CACNA1S, CACNA2D1, CACNB1, CAMK2D, CAMLG, CAP2, CAPN6, CASQ2, CAV3, CAVIN1, CAVIN4, CCDC141, CCDC88A, CCNB1IP1, CCND3, CCNG2, CCNI, CD44, CD82, CDC25B, CDC42EP1, CDC42EP2, CDH11, CDH13, CDH15, CDH7, CDK6, CDKN1C, CDO1, CELF2, CFH, CFL2, CHN2, CHODL, CHRNA1, CHRNB1, CHRND, CHRNG, CITED1, CKM, CLCN5, CLIP3, CLMP, CLSTN2, CNN3, CNRIP1, COA4, COBL, COL15A1, COL19A1, COL1A2, COL21A1, COL23A1, COL25A1, COL3A1, COL5A1, COL6A2, COL6A3, CORO7, COXFA4L2, CRIP2, CRTAP, CSNK2A2, CSRP3, CXCR4, CYB5R1, DBN1, DCN, DCX, DDR2, DDX10, DES, DIPK2A, DLG2, DMD, DMPK, DOK7, EDN3, EEF1A1, EEF1A2, EEF1B2, EEF1D, EEF1G, EEF2, EFHD2, EGLN3, EHBP1L1, EHD2, EIF2S3, EIF3E, EIF3F, EIF3G, EIF3H, EIF3K, EIF3L, EIF4A2, ELN, EMILIN1, EML4, EMP2, EMP3, ENO3, EPHA3, ERBB3, EYA4, FABP3, FAM110B, FAM171A2, FAU, FBL, FBLN1, FBXL22, FBXO10, FERMT2, FGF5, FGF7, FGF9, FGFR4, FHL1, FHL3, FIBIN, FILIP1, FITM1, FKBP7, FLNC, FNDC5, FOXF2, FRMPD1, FXR1, FXYD1, FZD4, GADD45G, GAS1, GATM, GJD2, GJD4, GLIPR2, GLT8D2, GNB4, GPC3, GPI, GPM6B, GPX7, GRHPR, GSN, GSTM3, GUCY1B1, GXYLT2, H1-0, H1-2, H1-3, H2AC25, H3C4, H4C3, HADHA, HES6, HEY1, HEYL, HIF3A, HIGD2A, HIPK3, HJV, HNRNPA1, HOXB4, HRC, HSP90AB1, HSPB1, HSPB2, HSPB3, IFITM2, IGBP1, IGF2, IGFBP3, IGSF1, IL11RA, IL17B, IMPDH2, INKA2, INPP4B, INPPL1, ITGA4, ITGA7, ITM2A, JAM2, JAM3, JOSD2, JPH1, JPT1, JSRP1, KANK2, KATNBL1, KCNH2, KCNMA1, KCTD12, KIF24, KLF2, KLHL13, KLHL31, KLHL40, KLHL41, KREMEN1, LAMA2, LAMA4, LDB3, LFNG, LGALS1, LGI2, LHFPL6, LIX1L, LMCD1, LMNA, LMOD3, LNPEP, LPAR4, LRIG1, LRRC3B, LRRN1, LTBP4, MACROD1, MAMSTR, MAP1A, MAP2K5, MAP4, MAP4K4, MAPK15, MATN2, MCU, MEF2C, MEF2D, MEGF10, MEST, MET, METAP2, MFAP4, MGLL, MGP, MICAL1, MICOS13, MLLT3, MMP23B, MOXD1, MPPED2, MRAP2, MRAS, MRLN, MSC, MSN, MSTN, MTURN, MUSK, MXD3, MYADM, MYBPC1, MYBPC2, MYBPH, MYC, MYF5, MYF6, MYH3, MYH8, MYL1, MYL11, MYL4, MYL6B, MYMK, MYMX, MYO18B, MYOD1, MYOG, MYOM1, MYOM3, MYOT, MYOZ2, MYPN, NACA, NAP1L1, NAV3, NBL1, NCAM1, NCOA1, NEB, NECAB3, NEFL, NEFM, NES, NEXN, NFIB, NFIC, NGFR, NKD1, NMRK2, NOB1, NOP53, NPM1, NPW, NRK, NSA2, NTF3, NUMBL, OAF, OLA1, OLFML2A, OLFML2B, OLFML3, OSR2, OSTC, OXA1L, P4HA2, PABPC1, PABPC4, PAG1, PAPSS1, PARM1, PAX7, PCBP4, PCDH18, PCOLCE, PDE1C, PDE4DIP, PDGFC, PDLIM3, PDLIM4, PEG10, PFKM, PGM5, PHB2, PHLDB2, PITX2, PITX3, PMP22, POLA2, POLR1E, POLR3D, PPP1R14B, PQBP1, PRDM8, PRDX6, PRICKLE1, PRLR, PRR32, PRSS53, PRUNE2, PSEN2, PTGDS, PTGR3, QKI, RACK1, RALGPS2, RAPSN, RARA, RARRES2, RASL11B, RASSF3, RASSF4, RBFOX2, RBM20, RBM24, RBPJ, RELL1, RGMB, RGS10, RGS16, RGS2, RGS3, RPL10, RPL10A, RPL11, RPL12, RPL13, RPL13A, RPL14, RPL15, RPL17, RPL18, RPL18A, RPL19, RPL21, RPL22, RPL22L1, RPL23, RPL23A, RPL24, RPL26, RPL27, RPL27A, RPL28, RPL29, RPL3, RPL30, RPL31, RPL32, RPL34, RPL35, RPL35A, RPL36, RPL36A, RPL37, RPL37A, RPL38, RPL39, RPL4, RPL41, RPL5, RPL6, RPL7, RPL7A, RPL8, RPL9, RPLP0, RPLP1, RPLP2, RPRM, RPS11, RPS12, RPS13, RPS14, RPS15, RPS15A, RPS16, RPS17, RPS18, RPS19, RPS2, RPS20, RPS21, RPS23, RPS24, RPS25, RPS26, RPS27, RPS27A, RPS28, RPS29, RPS3, RPS3A, RPS4X, RPS5, RPS6, RPS7, RPS8, RPS9, RPSA, RSL1D1, RTL8C, RTN2, RUNX1T1, RXRG, RYR1, RYR2, RYR3, S100A4, S100A6, SACS, SCHIP1, SCN7A, SCRIB, SDC3, SELENOW, SEMA6A, SEMA6B, SEPTIN11, SEPTIN4, SEPTIN5, SGCA, SGCB, SGCD, SGCG, SH3BGRL3, SHD, SHMT2, SHOX2, SIRT2, SIX2, SKP2, SLC16A2, SLC24A3, SLC25A6, SLC29A1, SLF2, SLN, SMARCD3, SMC6, SMPX, SMYD1, SNAI1, SNTB1, SOHLH2, SOX8, SP5, SPARC, SPARCL1, SPATS2L, SPEG, SPRY1, SRL, SRPK3, SSR2, ST6GALNAC5, STAC3, STARD13, STC2, SVIL, SYNPO2L, SYTL3, TAF1D, TAL2, TAMALIN, TANC1, TBX1, TBX15, TCEA3, TCEAL7, TCEAL9, TCF12, TCF4, TEAD4, TENM3, TGFB1I1, THG1L, TMEM119, TMEM120A, TMEM38A, TMEM38B, TMEM45A, TMEM65, TMOD1, TMTC1, TNC, TNNC1, TNNC2, TNNI1, TNNI2, TNNT1, TNNT2, TNNT3, TNPO1, TOMM7, TPM2, TPPP3, TPT1, TRDN, TRIM55, TRIM63, TRIM72, TSC22D3, TSHZ1, TSHZ3, TSPAN15, TSPAN33, TSPAN7, TSPO, TTLL7, TTN, TUBB2A, TUBB6, TXLNB, UBA52, UBXN1, UNC45B, UQCRH, USO1, UTP11, UTP14A, VASH2, VGLL2, VGLL3, VIM, VKORC1, VPS51, VSTM4, WDR44, WDR5, WRNIP1, WWTR1, XIRP2, YBX1, YBX3, ZBTB18, ZCCHC24, ZEB1, ZEB2, ZFPM2, ZNF106, ZNF536, ZNF556

Column: 41467_2025_62523_MOESM11_ESM.xlsx-Fig_5a-g-Unnamed_57
Genes (1690): ABCC5, ABHD11, ABHD2, ABHD6, ABITRAM, ACAP1, ACBD7, ACSBG1, ACTN4, ACTR6, ACYP1, ADA2, ADAM12, ADAP1, ADAT3, ADGB, ADGRE5, ADGRF1, ADGRF4, ADIPOR1, ADRB1, AGBL2, AGBL4, AGR2, AGR3, AGTRAP, AHI1, AHNAK2, AHSA1, AK1, AK7, AK8, AK9, AKAP14, AKAP6, AKAP9, AKNA, AKR1A1, AKR1C1, AKR1C2, AKR7A2, ALCAM, ALDH1A1, ALDH1L1, ALDH3B1, ALMS1, ALOX15, AMOT, ANAPC7, ANG, ANKDD1B, ANKEF1, ANKFN1, ANKMY1, ANKRD35, ANKRD36C, ANKRD37, ANKRD42, ANKRD44, ANKRD45, ANKRD54, ANKRD65, ANKRD66, ANKUB1, ANKZF1, ANXA1, ANXA11, ANXA2, ANXA4, ANXA7, AP1M2, AP2B1, APH1B, APOBEC3B, APOBEC4, APOD, APOL6, APOO, AQP3, ARAP1, ARAP2, ARFGEF3, ARHGAP18, ARHGAP32, ARHGAP39, ARHGEF28, ARHGEF38, ARL13B, ARL3, ARL6, ARLN, ARMC2, ARMC3, ARMC9, ARMH1, ARPC3, ARPIN, ARRDC4, ARSA, ARSD, ASL, ATG4A, ATG5, ATP12A, ATP2C2, ATP5F1E, ATP5IF1, ATP5ME, ATP5MK, ATP6AP1, ATP6V0A4, ATP6V1C2, ATP6V1D, ATP6V1F, ATP8B1, ATP9A, ATXN1, ATXN2, AURKAIP1, B3GALT4, B3GNT5, B3GNT7, B9D1, B9D2, BAALC, BAG3, BAIAP2, BAIAP3, BARX2, BBIP1, BBOF1, BBOX1, BBS12, BBS4, BBS5, BBS9, BCAS1, BCL2L1, BCO2, BDH1, BECN1, BICDL2, BIK, BMAL2, BRD3OS, BSCL2, BSPRY, BTBD9, BTC, BUD23, BUD31, C10orf67, C10orf95, C11orf16, C11orf52, C11orf97, C16orf46, C17orf58, C19orf33, C1orf116, C1orf87, C20orf96, C21orf58, C22orf15, C22orf23, C2CD2L, C2CD3, C2orf81, C3orf52, C5AR1, C5orf15, C6, C6orf118, C6orf132, C6orf52, C7orf57, C8orf34, C8orf48, C9orf72, CAB39, CABCOCO1, CABIN1, CACNG4, CACUL1, CALM1, CALM2, CALML4, CAMSAP1, CAPN2, CAPS, CAPS2, CAPSL, CARS1, CASP4, CAST, CASZ1, CATIP, CAV2, CBR3, CBY1, CC2D2A, CCDC121, CCDC13, CCDC138, CCDC146, CCDC148, CCDC157, CCDC160, CCDC17, CCDC170, CCDC180, CCDC181, CCDC187, CCDC190, CCDC191, CCDC24, CCDC30, CCDC33, CCDC34, CCDC39, CCDC40, CCDC57, CCDC60, CCDC66, CCDC69, CCDC74A, CCDC74B, CCDC78, CCDC81, CCDC88C, CCDC89, CCL15, CCN2, CCNA1, CCNDBP1, CCNO, CCP110, CCPG1, CD164L2, CD24, CD2BP2, CD38, CD55, CD58, CD59, CD68, CD9, CD99, CDC14A, CDC20B, CDC42BPG, CDCP1, CDH26, CDHR3, CDHR4, CDK20, CDKL2, CDKN1A, CDKN2D, CDNF, CDS1, CEBPB, CEL, CELSR1, CENPM, CENPS, CEP120, CEP126, CEP152, CEP162, CEP164, CEP170B, CEP19, CEP250, CEP290, CEP41, CEP43, CEP83, CEP89, CEP97, CERKL, CES1, CES2, CES4A, CETN2, CFAP100, CFAP107, CFAP119, CFAP126, CFAP141, CFAP144, CFAP157, CFAP161, CFAP184, CFAP20, CFAP206, CFAP20DC, CFAP210, CFAP221, CFAP251, CFAP263, CFAP276, CFAP298, CFAP299, CFAP300, CFAP36, CFAP410, CFAP43, CFAP44, CFAP45, CFAP46, CFAP47, CFAP52, CFAP53, CFAP54, CFAP57, CFAP58, CFAP61, CFAP65, CFAP69, CFAP70, CFAP73, CFAP74, CFAP77, CFAP90, CFAP91, CFAP92, CFAP95, CFAP96, CFAP97D2, CFAP99, CFDP1, CGN, CHCHD2, CHCHD5, CHCHD6, CHIC2, CHID1, CHMP2A, CHMP4B, CHMP5, CHN2, CHORDC1, CHST6, CHST7, CHST9, CHURC1, CIAO2B, CIB1, CIBAR2, CIMAP1B, CIMAP3, CIMIP1, CIMIP2B, CIMIP5, CIMIP6, CIPC, CITED2, CKB, CLBA1, CLDN10, CLDN23, CLDN3, CLDN4, CLDN7, CLDN9, CLIC1, CLIC6, CLINT1, CLMN, CLU, CLXN, CMIP, CMTM6, CMTM8, CNDP2, CNFN, CNGA4, CNNM2, CNOT11, CNTRL, COBL, COG7, COL21A1, COL28A1, COMT, COPRS, COQ4, COQ8A, CORO2A, CORO7, COX17, COX20, COX5B, COX6A1, COX6B1, COX6C, COX7A2, CP, CPLANE1, CPT1A, CRACDL, CRB3, CREB3, CRIP1, CRIP2, CROCC, CROCC2, CRY1, CSGALNACT1, CSNK1G1, CSPP1, CSTPP1, CTBS, CTSH, CTSS, CTXN1, CWH43, CXCL17, CYB561, CYB561A3, CYB5D1, CYB5D2, CYB5R1, CYB5R2, CYBA, CYP2S1, CYP4B1, CYP4X1, CYSTM1, DAD1, DALRD3, DAPP1, DAW1, DAZAP2, DCDC1, DCDC2, DCDC2B, DDAH1, DDI2, DDX60, DEFB1, DEGS2, DEMA1, DENND2C, DENND2D, DENND6B, DERL3, DEUP1, DHRS7B, DHX57, DIXDC1, DLEC1, DMKN, DNAAF1, DNAAF10, DNAAF11, DNAAF19, DNAAF2, DNAAF3, DNAAF4, DNAAF5, DNAAF6, DNAAF8, DNAH1, DNAH10, DNAH11, DNAH12, DNAH2, DNAH3, DNAH5, DNAH6, DNAH7, DNAH9, DNAI1, DNAI2, DNAI3, DNAI4, DNAI7, DNAJA1, DNAJA4, DNAJB13, DNAJB6, DNAL1, DNAL4, DNALI1, DNPH1, DOC2A, DOCK4, DOP1B, DPAGT1, DPCD, DPY30, DRAM2, DRC1, DRC10, DRC11, DRC12, DRC2, DRC3, DRC4, DRC5, DRC7, DRC8, DRC9, DSTN, DTHD1, DTNA, DTX2, DUOX1, DUSP1, DUSP10, DUSP18, DUSP28, DYDC1, DYDC2, DYNC2H1, DYNC2I1, DYNC2I2, DYNC2LI1, DYNLL1, DYNLRB2, DYNLT1, DYNLT2B, DYNLT3, DYNLT4, DYNLT5, DYRK3, DZANK1, DZIP1L, DZIP3, EBNA1BP2, ECRG4, ECT2L, EEIG1, EFCAB10, EFCAB11, EFCAB12, EFCAB6, EFCAB7, EFHB, EFHC1, EFHC2, EGLN3, EHD4, EHF, EIF2S2, ELF1, ELF3, ELF4, ELK3, ELL3, ELOB, EMC9, EML1, EML2, ENDOG, ENKD1, ENKUR, ENO4, ENOSF1, ENOX2, ENPP4, ENPP5, ENTPD3, ENTPD7, EP400, EPB41L4A, EPB41L4B, EPPK1, EPS8L2, ERGIC3, ERICH3, ERLEC1, ERLIN1, ERLN, ESYT1, EVA1C, EVI5, EVPL, EXD2, EXPH5, EZR, F11R, F7, FABP6, FAIM, FAM107B, FAM114A1, FAM13A, FAM149A, FAM161B, FAM174A, FAM174B, FAM216B, FAM221A, FAM227A, FAM229B, FAM3B, FAM47E, FAM81A, FAM81B, FANK1, FARP2, FARS2, FBRS, FBXL13, FBXL2, FBXO15, FBXO16, FBXO32, FBXO36, FBXO6, FBXW9, FCF1, FDXR, FGF14, FGGY, FHAD1, FHIP1A, FHIP1B, FILIP1, FKBP2, FLACC1, FLNB, FMN1, FMO5, FNDC11, FOSB, FOXA1, FOXA2, FOXJ1, FOXN4, FOXP2, FRMPD2, FSD1L, FTH1, FUT3, FUZ, FXYD1, FXYD3, FYB2, FYCO1, GABPB2, GADD45GIP1, GALK2, GALM, GALNS, GALNT3, GALR2, GAPVD1, GAR1, GAS2L2, GBP1, GBP6, GCC2, GCLM, GCNT1, GDE1, GDF15, GDPD3, GEMIN6, GET1, GFM2, GFPT1, GGT6, GJB7, GK, GLB1L, GLCCI1, GLIS3, GLT8D1, GLUL, GMPPB, GNA11, GNB2, GNG5, GOLGA2, GOLPH3L, GON7, GPR135, GPR162, GPR55, GPX4, GRAMD1C, GRAMD2A, GRAMD2B, GRIN3B, GRK3, GSKIP, GSN, GSTA1, GSTA3, GSTP1, GTF2B, GTF2H5, H2AJ, H2BC11, H2BC5, HACD4, HAGH, HAGHL, HCLS1, HDLBP, HEATR5A, HEBP2, HECTD1, HEMK2, HEPACAM2, HERC6, HHLA2, HINT2, HIPK1, HMGN3, HMGXB3, HNF1B, HNRNPF, HOATZ, HS3ST6, HSBP1, HSP90AA1, HSPA1B, HSPA8, HSPBP1, HSPE1, HSPH1, HYDIN, ICA1, ICA1L, IDH2, IDH3A, IDNK, IDS, IFFO2, IFI27, IFI35, IFI6, IFT122, IFT140, IFT172, IFT20, IFT22, IFT25, IFT27, IFT38, IFT43, IFT46, IFT52, IFT54, IFT56, IFT57, IFT70A, IFT74, IFT80, IFT81, IFT88, IFTAP, IGFBP7, IK, IKZF2, IL18, IL5RA, IL6R, INAVA, INO80B, INPP4B, INPP5E, IPO11, IPO4, IQANK1, IQCB1, IQCC, IQCE, IQCH, IQCK, IQGAP1, IQUB, IRAK1BP1, IRF1, IRF5, IRF7, IRF9, ISCA1, ISCA2, ISG15, ISG20, ITGB1BP1, ITGB8, JHY, JPT2, JRKL, KATNAL2, KATNB1, KATNIP, KCNAB2, KCNE1, KCNH3, KCNK1, KCNN3, KCTD1, KDELR3, KDM1B, KIAA0513, KIAA0753, KIAA0825, KIAA1671, KIAA2012, KIF13B, KIF17, KIF19, KIF24, KIF27, KIF3A, KIF3B, KIF6, KIF9, KLF4, KLF5, KLF6, KLHDC9, KLHL13, KLHL28, KLHL5, KLHL6, KNDC1, KRT23, KRT7, KRT80, KRTCAP2, KRTCAP3, LACTB2, LAMC2, LAMTOR2, LARP6, LCA5, LCA5L, LDLRAD1, LEKR1, LGALS3, LIAT1, LIMS1, LIPH, LKAAEAR1, LMLN, LMNA, LMNTD1, LMO7, LRBA, LRGUK, LRIG1, LRMDA, LRP11, LRP2BP, LRRC10B, LRRC18, LRRC23, LRRC26, LRRC27, LRRC4, LRRC43, LRRC46, LRRC49, LRRC56, LRRC57, LRRC71, LRRC73, LRRC74B, LRRIQ1, LRTOMT, LRWD1, LXN, LY6G5C, LYRM2, LZTFL1, MACC1, MAGIX, MAK, MAL2, MALL, MAP10, MAP1A, MAP1LC3A, MAP3K13, MAP3K19, MAP3K8, MAP6, MAP9, MAPK10, MAPK15, MAPK8IP1, MAPRE3, MARCHF10, MARVELD2, MATCAP2, MATN2, MB, MBOAT1, MBP, MBTPS1, MCAT, MCIDAS, MDH1B, MDM2, MEA1, MEAF6, MED25, MED31, MEIG1, METRN, METTL27, MFSD2A, MFSD6, MGLL, MGST2, MGST3, MICOS10, MICOS13, MID1IP1, MIEN1, MIF4GD, MINDY4, MIPEP, MISP, MKRN2OS, MKS1, MKX, MLF1, MLLT1, MLPH, MLXIP, MNAT1, MNS1, MOK, MORF4L2, MORN1, MORN2, MORN3, MORN5, MPP7, MPZL3, MRLN, MRNIP, MRPL17, MRPL20, MRPL40, MRPL41, MRPL53, MRPL54, MRPL57, MRPL58, MRPS21, MRPS31, MRPS33, MRPS7, MS4A8, MSH3, MSI2, MSL3, MSLN, MSRB1, MT-ATP6, MT-ATP8, MT-CO2, MT-CO3, MT-CYB, MT-ND1, MT-ND2, MT-ND3, MT-ND4, MT-ND4L, MT-ND5, MT1E, MT1F, MT2A, MTF1, MTG2, MTIF3, MTMR12, MTMR7, MTSS1, MTURN, MTX1, MUC1, MUC12, MUC15, MUC16, MUC20, MUC4, MVP, MX1, MYB, MYCBP, MYCBPAP, MYEF2, MYG1, MYH14, MYL12A, MYL12B, MYL5, MYL6, MYLIP, MYLK, MYO1E, MYO5B, MYO5C, MZF1, NAA20, NAA38, NAA40, NAAA, NAALADL2, NACC2, NANS, NAT1, NBEA, NCALD, NCF2, NCOA7, NDFIP2, NDUFA1, NDUFA13, NDUFA2, NDUFA3, NDUFA7, NDUFAB1, NDUFAF3, NDUFB1, NDUFB2, NDUFB3, NDUFB7, NDUFC1, NEBL, NECTIN4, NEIL1, NEK10, NEK11, NEK2, NEK4, NEK5, NELFE, NFATC2, NFKBIZ, NGEF, NGRN, NHERF1, NHLRC4, NICOL1, NIT2, NMB, NME5, NME7, NME9, NOP10, NPHP1, NPHP4, NPIPA1, NQO1, NR4A2, NRG4, NSUN7, NT5DC3, NUCB2, NUDC, NUDT14, NUDT7, NUMB, NUP62CL, OAZ1, OCEL1, OCLN, ODAD1, ODAD2, ODAD3, ODAD4, ODF2, ODF2L, OGFOD2, OMA1, OMG, ORAI2, ORMDL2, OSCP1, OTUD4, OVOL2, OXGR1, OXTR, P4HTM, PACRG, PACRGL, PAIP2B, PAPOLA, PCBD1, PCM1, PCSK1N, PCSK4, PCYT2, PDCD6, PDCD6IP, PDE4DIP, PDLIM4, PER2, PERP, PET100, PEX11G, PEX6, PGM2L1, PHIP, PHLPP1, PHTF1, PIAS3, PIERCE1, PIERCE2, PIGP, PIH1D1, PIH1D2, PIK3AP1, PIM2, PIN4, PIP5K1B, PITPNA, PITPNM1, PITX1, PKIG, PLAAT3, PLAAT4, PLAC8, PLB1, PLCG2, PLCH1, PLEKHA6, PLEKHB1, PLEKHS1, PLK4, PLP2, PLPP2, PLSCR1, PLXNB1, PNP, POF1B, POFUT2, POLH, POLR1C, POLR2I, POLR2L, POR, PPCS, PPDPF, PPID, PPIF, PPIL6, PPL, PPM1H, PPOX, PPP1R14C, PPP1R15A, PPP1R16A, PPP1R36, PPP1R42, PPP1R7, PPP1R9A, PPP4R3B, PPP6R1, PRADC1, PRDX5, PRDX6, PRH2, PRKAR1A, PRKAR2A, PROM1, PROSER3, PRPF6, PRR13, PRR15, PRR15L, PRR29, PRR7, PRRG4, PRSS12, PRUNE2, PSCA, PSENEN, PSMB10, PSMB8, PSMD10, PTBP3, PTGER2, PTGES3, PTRH1, PUDP, PYCARD, PYCR2, PYGL, RAB11A, RAB11FIP1, RAB11FIP4, RAB20, RAB27B, RAB36, RAB3IP, RABGAP1L, RABL2A, RABL2B, RAD9A, RALB, RALGAPA2, RALGPS1, RAMP1, RASGEF1B, RB1CC1, RBKS, RBM38, RBM43, RBM47, RC3H1, RCAN3, REEP1, REEP6, RELL1, REXO5, RFX2, RFX3, RGCC, RGS22, RGS6, RHOBTB1, RHOU, RHOV, RHPN1, RHPN2, RIBC1, RIBC2, RIIAD1, RILPL2, RIOX2, RIPOR2, RITA1, RNASE4, RNF144B, RNF32, RNF6, RNPEP, ROMO1, ROPN1B, ROPN1L, RORC, RP1, RPA3, RPGR, RPGRIP1L, RPL36AL, RPP38, RRAD, RRAGA, RSAD2, RSPH1, RSPH10B, RSPH14, RSPH3, RSPH4A, RSPH9, RTP4, RUNDC1, RUNX1, RUVBL1, RUVBL2, S100A10, S100A11, S100A4, S100A6, S100P, SACK1H, SAMD15, SAMHD1, SANBR, SAP18, SARAF, SAT1, SATB1, SAXO2, SAXO4, SAXO6, SCAMP4, SCAND1, SCGB1A1, SCGB2A1, SCHIP1, SCP2, SDC4, SDF2L1, SDHAF4, SECISBP2L, SELENOH, SELENOW, SEM1, SERF2, SERPINA1, SERPINB1, SERPINI2, SF3B2, SFMBT1, SFT2D2, SFXN3, SGK3, SGMS2, SGO2, SGPP2, SH2D4A, SHANK2, SHQ1, SIDT1, SIGIRR, SKIC2, SKIC8, SKP1, SLAIN2, SLC12A7, SLC13A3, SLC16A11, SLC16A5, SLC22A4, SLC25A14, SLC27A2, SLC2A10, SLC2A12, SLC31A2, SLC34A2, SLC35A2, SLC35A3, SLC37A1, SLC38A6, SLC44A4, SLC44A5, SLC45A4, SLC4A11, SLC4A8, SLC51A, SLC67A1, SLC75A1, SLC7A2, SLC7A6, SLCO3A1, SLFN11, SLFN13, SLFN5, SLPI, SMAP2, SMDT1, SMIM14, SMIM19, SMIM22, SMIM26, SMIM41, SMIM5, SMKR1, SMPD2, SMPD3, SMYD2, SNAPC1, SNAPC4, SNAPC5, SNRPG, SNTN, SNX14, SOD1, SORT1, SOWAHB, SP100, SP110, SP140L, SPA17, SPACA9, SPAG1, SPAG16, SPAG17, SPAG6, SPAG8, SPATA13, SPATA17, SPATA18, SPATA33, SPATA4, SPATA6, SPATA6L, SPATA7, SPCS1, SPEF1, SPEF2, SPINK5, SPIRE2, SPMIP6, SPON2, SPOPL, SPPL2B, SPRTN, SPRYD3, SPSB1, SPTBN1, SPTSSB, SQOR, SRA1, SRI, SSB, SSBP4, SSR4, ST14, ST6GALNAC1, ST6GALNAC2, STAG3, STAM2, STAT1, STBD1, STEAP3, STIMATE, STING1, STK16, STK33, STK36, STMND1, STN1, STOM, STOML3, STOX1, STPG1, STRBP, STUB1, STX18, STX2, STXBP1, STYXL1, SUN1, SURF1, SURF2, SVOPL, SYAP1, SYNE1, SYNE2, SYNGAP1, SYNJ2, SYPL1, SYS1, SYT17, SYT8, SYTL1, SYTL2, SYTL3, SYTL4, SYTL5, TACSTD2, TAGLN2, TAGLN3, TALDO1, TAX1BP1, TBC1D31, TBC1D8, TBCA, TC2N, TCEAL3, TCEANC2, TCF7, TCHP, TCN1, TCTN1, TCTN2, TECR, TEKT1, TEKT2, TEKT3, TEKT4, TENT5A, TENT5C, TESMIN, TEX26, TEX9, TFDP1, TFF3, TGIF1, THADA, THAP10, THOC7, TIGD4, TIPARP, TIPE1, TJP3, TM9SF1, TM9SF2, TMBIM6, TMC4, TMC5, TMED10, TMEM106C, TMEM107, TMEM123, TMEM125, TMEM138, TMEM14B, TMEM154, TMEM178A, TMEM179B, TMEM184A, TMEM190, TMEM212, TMEM218, TMEM219, TMEM231, TMEM232, TMEM234, TMEM238, TMEM243, TMEM254, TMEM265, TMEM40, TMEM45B, TMEM50A, TMEM53, TMEM59, TMEM61, TMEM67, TMEM70, TMF1, TMOD3, TMPRSS2, TMPRSS3, TMT1A, TNFRSF21, TNFSF10, TNK2, TNNT3, TOGARAM1, TOGARAM2, TOMM34, TP53AIP1, TP53BP1, TP53INP1, TP53INP2, TP73, TPCN1, TPGS2, TPPP, TPPP3, TPRG1L, TRADD, TRAF3, TRAPPC9, TREM1, TRIM2, TRIM29, TRIM55, TRIM9, TRIP13, TRMT10A, TRMT2B, TRMT9B, TRPV4, TSGA10, TSNAXIP1, TSPAN1, TSPAN15, TSPAN19, TSPAN5, TSPAN6, TST, TSTD1, TTBK2, TTC12, TTC16, TTC21A, TTC21B, TTC23L, TTC29, TTC39A, TTC5, TTC8, TTC9, TTLL10, TTLL3, TTLL4, TTLL5, TTLL7, TTLL9, TUBA1A, TUBA4B, TUBB4B, TUBGCP2, TUBGCP5, TULP3, TUSC2, TUSC3, TUT1, TXN, TXNDC12, UACA, UBAC1, UBALD2, UBB, UBL3, UBL5, UBXN10, UBXN11, UCP2, UEVLD, UFC1, UGP2, ULK4, UNC119B, UNC79, UNC93B1, UQCR10, UQCR11, UQCRQ, URB1, USP13, USP16, USP2, USP21, USP8, VAMP5, VAMP8, VCF2, VDAC3, VILL, VMP1, VPS35, VPS37C, VPS4B, VRK3, VSTM2L, VTCN1, VWA3A, VWA3B, VWA7, WDPCP, WDR13, WDR19, WDR27, WDR31, WDR35, WDR38, WDR45B, WDR47, WDR49, WDR54, WDR5B, WDR90, WDR93, WEE1, WFDC2, WFS1, WHRN, WNT9A, WRAP53, WWP2, XK, XPNPEP3, YBX3, YIPF2, YOD1, YPEL1, YWHAE, YWHAH, ZBBX, ZBED1, ZBTB7A, ZC2HC1C, ZCWPW1, ZDHHC1, ZDHHC11B, ZFHX2, ZG16B, ZKSCAN1, ZMYND10, ZMYND12, ZMYND8, ZNF19, ZNF20, ZNF214, ZNF264, ZNF267, ZNF396, ZNF407, ZNF440, ZNF474, ZNF487, ZNF552, ZNF584, ZNF599, ZNF688, ZNF749, ZNHIT2, ZNRD2, ZSCAN18
